Gene lists read by software from the paper's tables and supplementary files (Rummagene). Names were converted to human gene symbols, whatever the organism studied; row order is not kept.

Genes (25): PRUNE2 CYP19A1 HGD ESR1 ESR2 SFRP2 RPL19 SRD5A3 PDGFRL STS HSD17B2 MPZL2 HSD17B6 SMTN DKK1 WNT5A SFRP1 AR TRH FZD10 FRZB CCN5 DKK3 FZD7 HPRT1
Column: 41597_2020_Article_623.nxml--Primer_name
Caption: clustering analysis of mRNA expression of the differentially expressed WNT pathway genes (Online-only Table **1**)  WNT pathway gene expressionSFRP2GPC3FRZBFZD7RSPO3FZD4DKK3CAMK2GRSPO1PRKCB1JUNNFATC1FOSL1SFRP1NKD2PPP3CBMAPK10ROR1SERPINF1ROCK2WNT2BPLCB2GPC6RSPO2CAMK2ANFATC4MYCFZD1GPC4WNT5ASOX17NDPMMP7WNT2LGR4LEF1FRAT2CACYBPCTNNBIP1RUVBL1SDC1PTK7LGR5FZD3FZD2FZD10RAC1WNT7AGPC2TP53WNT4FZD9

Genes (52): RAC1 WNT7A GPC4 WNT5A DKK3 NDP GPC3 PTK7 ROCK2 NKD2 RSPO3 CACYBP JUN SOX17 FRAT2 LGR4 SDC1 FZD10 LGR5 SFRP2 WNT2 NFATC1 FRZB TP53 FZD7 MAPK10 WNT2B GPC2 MYC RUVBL1 RSPO1 SFRP1 CTNNBIP1 FOSL1 FZD9 CAMK2G LEF1 PLCB2 FZD1 FZD3 PPP3CB WNT4 NFATC4 FZD4 MMP7 RSPO2 PRKCB FZD2 CAMK2A ROR1 SERPINF1 GPC6
Column: 41597_2020_Article_623.nxml--Gene_ID

Paper: PMC7455745
